Paper: PMC12558285
Gene lists read by software from the paper's tables and supplementary files (Rummagene). Names were converted to human gene symbols, whatever the organism studied; row order is not kept.

Column: medi-104-e44592.nxml-Table_2-Gene_name
Genes (46): NLRP2 DLST DBT DLAT GPX4 LIPT1 DKC1 SLC27A5 PDHB NLRP7 DLD RHBDL2 CDKN2A MTF1 SF3B1 KRT6B CALCOCO2 CD274 CBX2 C6orf136 PDE3B SLC25A3 GCSH NLRP3 SLC31A1 SLC30A7 METTL3 SLC30A1 HSPD1 ATP7A ATP7B HMGB1 LIPT2 NFE2L2 ATOX1 PPP1R15A PDHA1 SQSTM1 FDX1 NFAT5 GAD1 SERPINE1 GLS ARID1A TAX1BP1 LIAS
